Source: Rummagene, which extracts columns of genes from supplementary tables. Genes are given as human symbols even where the study used another organism, and not in the table's order.

Genes (43): AOC3, ATOX1, ATP7A, ATP7B, CCL8, CCS, CD274, COA6, COX11, COX17, CP, DBH, H3C1, LOXL2, MAP2K1, MAP2K2, MT-CO1, MT-CO2, MT1A, MT1B, MT1E, MT1F, MT1G, MT1H, MT1M, MT1X, MT2A, PDE3B, PDK1, SCO1, SCO2, SLC25A3, SLC31A1, SLC31A2, SOD1, TYR, UBE2D1, UBE2D2, UBE2D3, UBE2D4, ULK1, ULK2, VEGFA
Column: Table1.xlsx-cuproptosis_related_genes-symbol

Genes (1181): ACKR1, ACKR3, ACVR1B, ACVR1C, ACVR2A, ACVR2B, ACVRL1, ADA2, ADAM15, ADAM9, ADCY7, ADCYAP1R1, ADIPOQ, ADIPOR1, ADIPOR2, ADM, ADM2, ADRB1, ADRB2, ADRM1, AGRP, AGT, AGTR1, AGTR2, AIMP1, ALOX5AP, AMBN, AMELX, AMH, AMHR2, AMPD3, ANGPT1, ANGPT4, ANGPTL1, ANGPTL2, ANGPTL3, ANGPTL4, ANGPTL5, ANGPTL6, ANGPTL7, ANXA1, AP3B1, APC2, APLN, APLNR, APOC1, APOE, AR, AREG, ARG1, ARHGAP1, ARHGAP15, ARHGAP45, ARHGDIA, ARRB2, ARTN, ATAT1, ATM, AVP, AVPR1A, AVPR1B, AVPR2, AZGP1, AZU1, B2M, BCL3, BDNF, BMP1, BMP10, BMP15, BMP2, BMP3, BMP4, BMP5, BMP6, BMP7, BMP8A, BMP8B, BMPR1A, BMPR1B, BSG, BTC, BTK, BTN3A1, BTN3A2, C1orf54, C3, C3AR1, C5, C5AR1, C5AR2, CADM1, CALCA, CALCB, CALCR, CALCRL, CALR, CAMP, CANX, CASP1, CAT, CCK, CCL1, CCL11, CCL13, CCL14, CCL15, CCL16, CCL17, CCL18, CCL19, CCL2, CCL20, CCL21, CCL22, CCL23, CCL24, CCL25, CCL26, CCL27, CCL28, CCL3, CCL3L3, CCL4, CCL4L1, CCL5, CCL7, CCL8, CCN1, CCN2, CCR1, CCR10, CCR2, CCR3, CCR4, CCR5, CCR6, CCR7, CCR8, CCR9, CCRL2, CD160, CD163, CD1A, CD1B, CD1C, CD1D, CD1E, CD2, CD209, CD226, CD24, CD244, CD247, CD27, CD274, CD276, CD28, CD320, CD33, CD36, CD3D, CD3E, CD4, CD40, CD40LG, CD44, CD47, CD48, CD52, CD53, CD59, CD7, CD70, CD74, CD80, CD84, CD86, CD8A, CD8B, CDH6, CDNF, CEACAM1, CELF2, CER1, CGA, CGAS, CGB2, CHGA, CHGB, CHI3L1, CIITA, CKLF, CLCF1, CLEC11A, CLEC4M, CLEC7A, CMA1, CMKLR1, CMTM1, CMTM2, CMTM3, CMTM4, CMTM5, CMTM6, CMTM7, CMTM8, CNTF, CNTFR, COL16A1, COL1A2, COL3A1, COL6A1, COL6A3, COL8A1, CORO1A, CORT, CPTP, CPVL, CREB1, CRH, CRHR1, CRHR2, CRIM1, CRIPTO, CRLF1, CRLF2, CRLF3, CRTAM, CSF1, CSF1R, CSF2, CSF2RA, CSF2RB, CSF3, CSF3R, CSH1, CSHL1, CSPG5, CST7, CTF1, CTLA4, CTNNA1, CTNNB1, CTSB, CTSC, CTSE, CTSG, CTSL, CTSS, CX3CL1, CX3CR1, CXCL1, CXCL10, CXCL11, CXCL12, CXCL13, CXCL14, CXCL16, CXCL17, CXCL2, CXCL3, CXCL5, CXCL6, CXCL8, CXCL9, CXCR2, CXCR3, CXCR4, CXCR5, CXCR6, CYBB, CYSLTR1, CYSLTR2, CYTIP, DAPK1, DDX41, DDX60, DEFA1, DEFA3, DEFA5, DEFB1, DEFB104A, DHX33, DKK1, DOCK2, DSP, DTX4, DVL1, DVL3, EBI3, ECPAS, EDN1, EDN2, EDN3, EDNRA, EDNRB, EFNA5, EFNB3, EGF, EGFR, EIF2AK2, ELF4, ENG, EPGN, EPHA2, EPHB2, EPHB3, EPHB4, EPO, EPOR, ERAP1, ERAP2, EREG, ESM1, ESR1, ESR2, ESRRA, ESRRB, ESRRG, EVI2A, EVI2B, FAM3B, FAM3C, FAM3D, FAS, FASLG, FBXO38, FCER1G, FCGR1A, FCGR2A, FCGR2B, FCGR3A, FCGRT, FGD1, FGF1, FGF10, FGF11, FGF12, FGF13, FGF14, FGF16, FGF17, FGF18, FGF19, FGF2, FGF20, FGF21, FGF22, FGF23, FGF3, FGF4, FGF5, FGF6, FGF7, FGF8, FGF9, FGFR1, FGFR2, FGFR3, FGFR4, FGFRL1, FGL2, FGR, FIGNL2, FLI1, FLT1, FLT3, FLT3LG, FLT4, FMNL1, FN1, FNBP1, FOXP3, FPR1, FPR2, FPR3, FSHB, FSHR, FYB1, GAL, GALP, GALR2, GALR3, GAST, GBP5, GCG, GCGR, GDF1, GDF10, GDF11, GDF15, GDF2, GDF3, GDF5, GDF6, GDF7, GDF9, GDNF, GH1, GH2, GHR, GHRH, GHRHR, GHRL, GHSR, GIMAP4, GIP, GIPR, GKN1, GLMN, GLP1R, GLP2R, GMFB, GMFG, GNPTAB, GNRH1, GNRH2, GNRHR, GPER1, GPHA2, GPHB5, GPI, GPNMB, GPR17, GPR32, GPR33, GREM1, GREM2, GRN, GRP, GUCA2A, HAMP, HAVCR2, HBEGF, HCK, HCLS1, HDGF, HDGFL3, HERC5, HERC6, HFE, HGF, HLA-A, HLA-B, HLA-C, HLA-DMA, HLA-DMB, HLA-DOA, HLA-DOB, HLA-DPA1, HLA-DPB1, HLA-DQA1, HLA-DQA2, HLA-DQB1, HLA-DRA, HLA-DRB1, HLA-DRB3, HLA-DRB4, HLA-DRB5, HLA-E, HLA-F, HLA-G, HMGB1, HNF1A, HNF4A, HNF4G, HRG, HSP90AA1, HSP90AB1, HSPA1B, HSPA1L, HSPA2, HSPA4, HSPA5, HSPA6, HSPA8, HSPD1, HSPG2, HTN3, HTR3A, HTR3B, HTR3C, HTR3D, HTR3E, IAPP, ICAM1, ICOS, ICOSLG, IDO1, IFI16, IFI27, IFI30, IFI44, IFI44L, IFI6, IFIH1, IFIT1, IFIT2, IFIT3, IFNA1, IFNA10, IFNA13, IFNA14, IFNA16, IFNA17, IFNA2, IFNA21, IFNA4, IFNA5, IFNA6, IFNA7, IFNA8, IFNAR1, IFNAR2, IFNB1, IFNE, IFNG, IFNGR1, IFNGR2, IFNK, IFNL1, IFNL2, IFNL3, IFNLR1, IFNW1, IGF1, IGF1R, IGF2, IGF2R, IGFBP2, IGFBP3, IGFBP4, IGFBP5, IKZF1, IL10, IL10RA, IL10RB, IL11, IL11RA, IL12A, IL12B, IL12RB1, IL12RB2, IL13, IL13RA1, IL13RA2, IL15, IL15RA, IL16, IL17A, IL17B, IL17C, IL17D, IL17F, IL17RA, IL17RB, IL17RC, IL17RD, IL18, IL18R1, IL18RAP, IL19, IL1A, IL1B, IL1R1, IL1R2, IL1RAP, IL1RN, IL2, IL20, IL20RA, IL20RB, IL21, IL21R, IL22, IL22RA1, IL22RA2, IL23A, IL23R, IL24, IL25, IL26, IL27, IL27RA, IL2RA, IL2RB, IL2RG, IL3, IL31, IL31RA, IL32, IL33, IL33R, IL34, IL36A, IL36B, IL36G, IL36R, IL36RN, IL37, IL38, IL3RA, IL4, IL4R, IL5, IL5RA, IL6, IL6R, IL6ST, IL7, IL7R, IL9, IL9R, INHA, INHBA, INHBB, INHBC, INHBE, INS, INSL3, INSL4, INSL5, INSL6, INSR, IRAG2, IRAK1, IRAK3, IRF3, IRF7, ISG15, ITGA3, ITGA4, ITGA5, ITGB2, ITGB3, ITGB5, ITGB8, JAG1, JAG2, JAK2, JUP, KDR, KIR2DL1, KIR2DL2, KIR2DL3, KIR2DL4, KIR2DL5A, KIR2DS1, KIR2DS3, KIR2DS4, KIR2DS5, KIR3DL1, KIR3DL2, KIR3DL3, KITLG, KL, KLRC1, KLRC2, KLRC3, KLRC4, KLRD1, LACRT, LAG3, LAIR1, LAMA4, LAMB1, LAPTM5, LAT, LAX1, LCK, LCP1, LCP2, LDLR, LECT2, LEFTY1, LEFTY2, LEP, LEPR, LGALS1, LGALS3, LGMN, LGR4, LGR5, LGR6, LHB, LHCGR, LHFPL2, LIF, LIFR, LILRB4, LPXN, LRP1, LRRC17, LRRK2, LRSAM1, LST1, LTA, LTB, LTB4R, LTB4R2, LTBP1, LTBP2, LTBP3, LTBP4, LTBR, LY86, LYN, LYZ, MANF, MARCKSL1, MC1R, MC2R, MC3R, MC4R, MCHR1, MCHR2, MDK, MEFV, MERTK, MET, MIA, MICA, MICB, MIF, MLN, MLNR, MMP1, MMP11, MMP14, MMP17, MMP19, MMP2, MMP3, MMP8, MNDA, MPL, MPP1, MR1, MRE11, MSN, MSR1, MSTN, MTA1, MTNR1A, MTNR1B, MX1, MYC, MYDGF, MYO1F, NAMPT, NCF2, NCK1, NCK2, NCKAP1L, NCR1, NCR2, NCR3, NDP, NECTIN2, NENF, NEO1, NFYA, NFYB, NFYC, NGF, NGFR, NHEJ1, NID1, NKG7, NLRC3, NLRP3, NLRP4, NMB, NMBR, NOD1, NODAL, NOTCH2, NPC2, NPFF, NPL, NPPA, NPPB, NPPC, NPR1, NPR3, NPY, NR0B1, NR0B2, NR1D1, NR1D2, NR1H2, NR1H3, NR1H4, NR1I2, NR1I3, NR2C1, NR2C2, NR2E1, NR2E3, NR2F1, NR2F2, NR2F6, NR3C1, NR3C2, NR4A1, NR4A2, NR4A3, NR5A1, NR5A2, NR6A1, NRG1, NRG2, NRG3, NRG4, NRP1, NRP2, NRTN, NTF3, NTF4, NTS, NUDT6, OAS1, OAS2, OAS3, OASL, OGFR, OGN, OPRD1, OPRK1, OPRL1, OPRM1, OSBPL3, OSGIN1, OSM, OSMR, OSTN, OXT, OXTR, PAK1, PAK2, PDCD1, PDCD1LG2, PDGFA, PDGFB, PDGFC, PDGFD, PDGFRA, PDGFRB, PDGFRL, PDIA2, PDIA3, PDYN, PENK, PF4, PF4V1, PGF, PGR, PGRMC2, PIK3CG, PIM1, PLAT, PLAU, PLAUR, PLCG2, PLEK, PLXNA1, PLXNA2, PLXNA3, PLXNA4, PLXNB1, PLXNB2, PLXNB3, PLXNC1, PLXND1, PMCH, PNOC, POMC, PPARA, PPARD, PPARG, PPBP, PPY, PRDM1, PRF1, PRKDC, PRL, PRLH, PRLHR, PRLR, PROCR, PROK1, PROK2, PSMB10, PSMB8, PSMC1, PSMC2, PSMC3, PSMC4, PSMC5, PSMC6, PSMD1, PSMD10, PSMD11, PSMD13, PSMD14, PSMD2, PSMD3, PSMD4, PSMD5, PSMD6, PSMD7, PSMD8, PSME1, PSME2, PSME3, PSPN, PTAFR, PTGDR, PTGDR2, PTGDS, PTGER1, PTGER2, PTGER3, PTGER4, PTGFR, PTH, PTH1R, PTH2, PTH2R, PTHLH, PTN, PTPRC, PVR, PXN, PYDC2, PYY, QRFP, RAB27A, RABEP1, RABEP2, RAC1, RAET1E, RAET1G, RAET1L, RARA, RARB, RARG, RASSF2, RASSF4, REG1A, RELA, RELB, RETN, RETNLB, RFX5, RFXAP, RHOA, RHOB, RHOG, RHOQ, RIGI, RLN1, RLN2, RLN3, RNASE2, RNASE6, RND3, ROBO1, ROBO2, ROBO3, RORA, RORB, RORC, RSAD2, RTP4, RUBCNL, RUNX3, RXFP1, RXFP2, RXFP3, RXRA, RXRB, RXRG, S100A6, S1PR1, S1PR2, SAA1, SAMD9, SAMHD1, SAMSN1, SART1, SATB1, SBDS, SCG2, SCGB3A1, SCT, SCTR, SDC1, SDC2, SDC3, SDC4, SECTM1, SELL, SELPLG, SEMA3A, SEMA3B, SEMA3C, SEMA3D, SEMA3E, SEMA3F, SEMA3G, SEMA4A, SEMA4B, SEMA4C, SEMA4D, SEMA4F, SEMA4G, SEMA5A, SEMA5B, SEMA6A, SEMA6B, SEMA6C, SEMA6D, SEMA7A, SERPINE1, SFTPD, SH2B3, SHC1, SIRPG, SIRT2, SIT1, SLA2, SLAMF7, SLC10A2, SLC1A3, SLC7A7, SLIT1, SLIT2, SLURP1, SMO, SOCS3, SOCS5, SORT1, SOX11, SP140, SPARC, SPHK1, SPINK5, SPP1, SRGN, SST, SSTR1, SSTR2, SSTR5, STAP1, STAT1, STAT3, STAT4, STAT5A, STAT6, STC1, STC2, STING1, SWAP70, SYK, SYT11, TAC1, TACR1, TAFA3, TAP1, TAP2, TAPBP, TAPBPL, TBK1, TBX21, TBXAS1, TCF12, TCF7L2, TEK, TGFA, TGFB1, TGFB2, TGFB3, TGFBR1, TGFBR2, TGFBR3, THBS1, THBS2, THPO, THRA, THRB, THY1, TIE1, TIGIT, TIMP1, TLR2, TLR3, TLR4, TLR6, TNC, TNF, TNFAIP3, TNFRSF10A, TNFRSF10B, TNFRSF10C, TNFRSF10D, TNFRSF11A, TNFRSF11B, TNFRSF12A, TNFRSF13B, TNFRSF13C, TNFRSF14, TNFRSF17, TNFRSF18, TNFRSF19, TNFRSF1A, TNFRSF1B, TNFRSF21, TNFRSF25, TNFRSF4, TNFRSF6B, TNFRSF8, TNFRSF9, TNFSF10, TNFSF11, TNFSF12, TNFSF13, TNFSF13B, TNFSF14, TNFSF15, TNFSF18, TNFSF4, TNFSF8, TNFSF9, TOR2A, TREM2, TREX1, TRH, TRHR, TRIM21, TRPC4AP, TSHB, TSHR, TSLP, TTBK1, TUBB3, TXLNA, TYMP, UBR1, UBXN1, UCN, UCN2, UCN3, ULBP1, ULBP2, ULBP3, USP50, UTS2, UTS2B, VCAN, VDR, VEGFA, VEGFB, VEGFC, VEGFD, VGF, VIP, VIPR1, VIPR2, VSIG4, VTCN1, WNT2B, WNT8B, XCL1, XCL2, XCR1, XRCC5, XRCC6, ZAP70, ZYX
Column: Table1.xlsx-Immune_function_geneset-gene

Genes (1811): A2M, ABHD11, ABL2, ACP1, ACSL4, ACTA2, ACTB, ACTG1, ACTN1, ADAMTS1, ADAMTS4, ADAMTS9, ADCY4, ADGRF5, ADGRG1, ADGRL4, ADH5, ADIRF, AEBP1, AFDN, AFG3L2, AHR, AHSA1, AIF1, AK2, AKAP12, AKAP13, ALDOA, ALOX5AP, AMD1, ANAPC11, ANGPT2, ANKRD10, ANKRD11, ANKRD12, ANKRD26, ANLN, ANP32A, ANP32B, ANP32E, ANTXR1, ANXA1, ANXA2, ANXA4, ANXA5, ANXA6, AP2S1, APEX1, APLP2, APOC1, APOE, APOL1, APOL6, APOLD1, APP, AQP1, ARCN1, ARF1, ARF4, ARFGAP3, ARGLU1, ARHGAP18, ARHGAP29, ARHGDIB, ARHGEF12, ARID4A, ARID4B, ARID5A, ARID5B, ARL3, ARL4C, ARL6IP1, ARL6IP5, ARLN, ARPC1B, ARPC2, ARPC3, ARPC4, ARPC5, ARRDC3, ASAH1, ASAP1, ASCC3, ASPH, ASPM, ASRGL1, ATAD2, ATAD5, ATF3, ATG12, ATOX1, ATP1A1, ATP1B1, ATP1B3, ATP5F1A, ATP5F1B, ATP5F1C, ATP5F1E, ATP5IF1, ATP5MC1, ATP5MC2, ATP5MC3, ATP5ME, ATP5MF, ATP5MG, ATP5MJ, ATP5MK, ATP5PB, ATP5PF, ATP5PO, ATP6AP2, ATP6V0C, ATP6V0E1, ATP6V1G1, ATRAID, ATRX, ATXN7L3B, AURKA, AURKAIP1, AURKB, AZIN1, B2M, BAG3, BANF1, BATF, BAZ1A, BAZ2B, BCAP29, BCAP31, BCCIP, BCL2A1, BCLAF1, BDP1, BEX3, BGN, BHLHE40, BHLHE41, BIRC3, BIRC5, BLOC1S6, BMPR2, BOD1L1, BRD4, BRD8, BRI3, BRK1, BST2, BTF3, BTG1, BTG2, BTG3, BUB1, BUB1B, BUB3, BUD23, BUD31, C11orf96, C12orf57, C12orf75, C19orf53, C1QA, C1QB, C1QBP, C1QC, C1R, C1S, C1orf21, C2CD4B, C3, C5AR1, C8orf33, CACYBP, CALCOCO2, CALCRL, CALD1, CALM1, CALM2, CALM3, CALU, CAMSAP2, CAMTA1, CANX, CAP1, CAPG, CAPZA2, CAPZB, CARD16, CASP3, CAST, CAV1, CAV2, CAVIN1, CAVIN3, CBX1, CBX3, CBX5, CCDC102B, CCDC18, CCDC186, CCDC34, CCDC47, CCDC50, CCDC6, CCDC80, CCDC85B, CCDC88A, CCL2, CCL3, CCL4, CCL5, CCN1, CCN2, CCNA2, CCNB1, CCNB2, CCND1, CCND2, CCNL1, CCT2, CCT3, CCT4, CCT5, CCT6A, CCT7, CCT8, CD14, CD163, CD2, CD24, CD2AP, CD34, CD36, CD3D, CD44, CD46, CD47, CD52, CD55, CD59, CD63, CD68, CD69, CD74, CD81, CD83, CD9, CD93, CDC20, CDC37, CDC50A, CDC5L, CDCA2, CDCA5, CDCA8, CDH1, CDH11, CDH5, CDK1, CDK2AP1, CDK2AP2, CDK5RAP2, CDK5RAP3, CDKN1A, CDKN3, CDV3, CEBPB, CENPE, CENPF, CENPK, CENPM, CENPN, CENPU, CENPW, CEP170, CEP290, CEP350, CEP55, CEP57, CERT1, CETN2, CFAP298, CFAP36, CFB, CFH, CFI, CFL1, CFL2, CFLAR, CHCHD2, CHCHD7, CHD1, CHD9, CHMP1B, CHMP2A, CHN1, CHORDC1, CHURC1, CIB1, CIP2A, CKAP2, CKAP2L, CKAP4, CKAP5, CKLF, CKS1B, CKS2, CLDN3, CLDN4, CLDN5, CLDN7, CLEC11A, CLEC14A, CLEC2B, CLEC2D, CLIC1, CLIC4, CLINT1, CLK1, CLSPN, CLTA, CLU, CMC2, CMTM3, CMTM6, CNBP, CNIH4, CNN3, CNPY2, CNTLN, COA4, COA6, COL10A1, COL11A1, COL12A1, COL14A1, COL15A1, COL18A1, COL1A1, COL1A2, COL3A1, COL4A1, COL4A2, COL5A1, COL5A2, COL6A1, COL6A2, COL6A3, COL8A1, COLGALT1, COMMD4, COPB2, COPS7A, COPS8, COPZ1, CORO1A, COTL1, COX20, COX4I1, COX5A, COX5B, COX6A1, COX6B1, COX6C, COX7A2, COX7B, COX7C, COX8A, COXFA4, COXFA4L2, COXFA4L3, CP, CPAP, CPE, CPEB4, CPNE3, CRABP2, CREBRF, CREG1, CREM, CRIM1, CRIP1, CRIP2, CRTAP, CRYAB, CSDE1, CSNK1A1, CSPP1, CSRNP1, CSRP1, CST3, CSTB, CTHRC1, CTNNA1, CTNNB1, CTSB, CTSC, CTSD, CTSH, CTSK, CTSL, CTSS, CTSZ, CUL5, CUTA, CWC15, CXCL12, CXCL16, CXCL2, CXCL8, CXCR4, CXXC5, CYB5R3, CYBA, CYBB, CYC1, CYCS, CYSTM1, CYYR1, DAB2, DARS1, DAXX, DBF4, DCAF7, DCAF8, DCDC2, DCN, DCTN2, DDAH2, DDIT3, DDIT4, DDT, DDX21, DDX24, DDX39A, DDX3X, DDX42, DDX5, DDX52, DECR1, DEFB1, DEK, DEPDC1, DEPP1, DHX9, DIAPH3, DKC1, DLC1, DLGAP5, DMAC1, DNAJA1, DNAJA4, DNAJB1, DNAJB11, DNAJB4, DNAJB6, DNAJC10, DNAJC19, DNAJC2, DNAJC3, DNAJC8, DNAJC9, DNMT1, DNPH1, DPY30, DPYSL2, DPYSL3, DR1, DSP, DST, DSTN, DTYMK, DUSP1, DUSP14, DUSP2, DUSP4, DUSP5, DUSP6, DUT, DYNC1I2, DYNC2I1, DYNLL1, DYNLRB1, DYNLT3, EBAG9, EBNA1BP2, ECE1, ECH1, ECHS1, ECSCR, ECT2, EEA1, EEF1B2, EEF1G, EFHD2, EFNA1, EFNB2, EGFL6, EGFL7, EGR1, EHF, EID1, EIF1, EIF1AX, EIF2AK4, EIF2S2, EIF2S3, EIF3D, EIF3E, EIF3H, EIF3K, EIF3L, EIF3M, EIF4A2, EIF4A3, EIF4G1, EIF4G2, EIF4H, EIF5, EIF5A, EIF5B, EIF6, ELF1, ELF3, ELK3, ELOB, ELOC, EMC4, EMCN, EMP1, EMX2, ENAH, ENG, ENO1, ENPEP, ENSA, ENY2, EPAS1, EPB41L2, EPCAM, EPRS1, EPS8, EPSTI1, ERH, ERLEC1, ERP29, ESAM, ESCO2, ESD, ESM1, ETS1, ETS2, EWSR1, EXOSC8, EZH2, EZR, F11R, F2R, FABP5, FAM107B, FAM111A, FAM114A1, FAM162A, FAM43A, FAM50A, FAP, FAU, FBL, FBLN1, FBN1, FBXO32, FBXW7, FCER1G, FCGR2B, FCGR3A, FCGRT, FERMT2, FILIP1L, FKBP1A, FKBP2, FKBP3, FLT1, FMR1, FN1, FNBP1, FNBP1L, FNDC3B, FOLR1, FOS, FOSB, FOXP1, FSCN1, FSTL1, FTH1, FTL, FUBP1, FXR1, FXYD3, FYB1, G0S2, G2E3, GABARAP, GADD45A, GADD45B, GALNT1, GARRE1, GAS1, GAS6, GBP1, GBP2, GBP5, GEM, GGCT, GGH, GINM1, GJA1, GJC1, GLA, GLG1, GLIPR1, GLO1, GLUL, GMFG, GMNN, GNAI1, GNAI2, GNAS, GNB2, GNG11, GNG12, GNG5, GOLGB1, GOLIM4, GOLT1B, GON7, GPBP1, GPNMB, GPR183, GPX1, GPX3, GPX8, GRB2, GRN, GSN, GSPT1, GSTO1, GSTP1, GTF2H5, GTF2I, GTF3C6, GTPBP4, GTSE1, GUCY1A1, GUCY1B1, GUSB, H1-0, H1-2, H1-3, H1-4, H2AJ, H2AX, H2AZ1, H2AZ2, H2BC12, H2BC5, H3-3B, H4C3, HACD3, HBEGF, HCST, HDAC2, HDGF, HDLBP, HEBP2, HELLS, HES1, HES4, HFE, HIF1A, HIGD1A, HIGD1B, HIGD2A, HINT1, HIPK3, HIRIP3, HJURP, HLA-A, HLA-B, HLA-C, HLA-DMA, HLA-DMB, HLA-DPA1, HLA-DPB1, HLA-DQA1, HLA-DQB1, HLA-DRA, HLA-DRB1, HLA-DRB5, HLA-E, HLA-F, HMGA1, HMGB1, HMGB2, HMGB3, HMGCS1, HMGN1, HMGN2, HMGN3, HMMR, HMOX1, HNMT, HNRNPA2B1, HNRNPA3, HNRNPAB, HNRNPC, HNRNPD, HNRNPDL, HNRNPF, HNRNPH1, HNRNPM, HNRNPR, HNRNPU, HOOK3, HP1BP3, HSBP1, HSP90AA1, HSP90B1, HSPA1A, HSPA1B, HSPA4, HSPA5, HSPA6, HSPA8, HSPA9, HSPB1, HSPD1, HSPE1, HSPG2, HSPH1, HTRA1, ICAM1, ID1, ID2, ID3, ID4, IER3, IER3IP1, IER5, IFI16, IFI27, IFI30, IFI44, IFI44L, IFI6, IFIH1, IFIT2, IFIT3, IFITM1, IFITM2, IFITM3, IFRD1, IFT57, IGFBP3, IGFBP4, IGFBP7, IKBIP, IL1B, IL1RN, IL2RG, IL32, IL6ST, IL7R, ILF2, ILF3, IMPDH2, INCENP, INHBA, INSIG1, INSR, IP6K2, IPO5, IPO7, IQGAP1, IRF2BP2, ISG15, ISG20, ISLR, ITGA1, ITGA5, ITGA6, ITGAV, ITGAX, ITGB1, ITGB2, ITGB3BP, ITGB8, ITM2B, ITPRIP, ITSN2, IVNS1ABP, JAG1, JAK1, JMJD1C, JPT1, JUN, JUNB, JUND, KATNBL1, KCNE4, KDELR2, KDM5A, KHDRBS1, KIAA0040, KIF11, KIF14, KIF15, KIF20A, KIF20B, KIF23, KIF2A, KIF2C, KIF4A, KLF10, KLF2, KLF4, KLF5, KLF6, KLF9, KLK8, KMT2C, KMT2E, KNL1, KNOP1, KPNA2, KRT10, KRT18, KRT19, KRT7, KRT8, KRTCAP2, KTN1, LAMA4, LAMA5, LAMB1, LAMC1, LAMTOR4, LAMTOR5, LAP3, LAPTM4A, LAPTM4B, LAPTM5, LARP1B, LASP1, LBH, LBR, LCP1, LDB2, LDHA, LDHB, LDLR, LEFTY1, LEPROT, LGALS1, LGALS3, LGALS3BP, LGMN, LHFPL6, LIMA1, LIMS1, LITAF, LMAN1, LMAN2, LMNA, LMNB1, LMO4, LMOD1, LOX, LOXL2, LPAR6, LPP, LRP1, LRPAP1, LRRFIP1, LRRFIP2, LSM3, LSM4, LSM5, LSM8, LST1, LTB, LTV1, LUC7L3, LUM, LUZP1, LY6E, LYZ, MACF1, MACROH2A1, MAD2L1, MAFB, MAFF, MAGOH, MAGOHB, MAL2, MANF, MAP1B, MAP1LC3B, MAP3K13, MAP3K2, MAP3K20, MAP4, MAP4K4, MAP4K5, MAPK1IP1L, MARCKS, MARCKSL1, MBNL1, MCAM, MCFD2, MCL1, MDH1, MDH2, MDK, MEAF6, MECOM, MED4, MEF2A, MEF2C, MELK, MESD, METAP2, MFSD1, MGAT1, MGP, MGST3, MICOS10, MIDN, MIF, MIS18BP1, MKI67, MLF1, MLF2, MMP11, MMP2, MND1, MNDA, MORF4L1, MRPL13, MRPL14, MRPL15, MRPL18, MRPL20, MRPL21, MRPL32, MRPL33, MRPL47, MRPL50, MRPL57, MRPS10, MRPS21, MRPS35, MRPS6, MS4A6A, MS4A7, MSN, MSR1, MSRB3, MSX1, MT1E, MT1F, MT2A, MTCH1, MTPN, MTRF1L, MTUS1, MUC1, MX1, MXD1, MXRA5, MYADM, MYC, MYDGF, MYH10, MYH9, MYL12A, MYL6, MYL9, MYLK, MYO1B, MYO6, MZT1, MZT2B, NAA38, NACA, NAMPT, NAP1L1, NARS1, NASP, NBN, NCAPG, NCAPG2, NCAPH, NCBP2, NCOA7, NDC80, NDRG1, NDUFA1, NDUFA10, NDUFA13, NDUFA2, NDUFA3, NDUFA5, NDUFA6, NDUFA7, NDUFA8, NDUFAB1, NDUFAF3, NDUFB1, NDUFB10, NDUFB2, NDUFB3, NDUFB4, NDUFB5, NDUFB6, NDUFB7, NDUFB9, NDUFC1, NDUFC2, NDUFS3, NDUFS5, NDUFS6, NEDD8, NEDD9, NES, NEXN, NFAT5, NFE2L2, NFIB, NFIC, NFKB1, NFKBIA, NHP2, NID1, NID2, NIFK, NIPSNAP2, NKTR, NMU, NNMT, NOL7, NOLC1, NOP58, NOSTRIN, NOTCH1, NOTCH3, NOTCH4, NPC2, NPDC1, NPEPPS, NR2F2, NR3C1, NR4A1, NR4A2, NR4A3, NREP, NRP2, NSA2, NSRP1, NTM, NUCB2, NUCKS1, NUDC, NUDT21, NUDT9, NUF2, NUFIP2, NUPR1, NUSAP1, NUTF2, OAZ1, OCIAD1, OCIAD2, OFD1, OLFML2B, OLFML3, OLR1, OPTN, ORC6, OSBPL8, OST4, OSTC, OSTF1, P3H1, P4HA1, P4HA2, P4HB, PA2G4, PABPC1, PABPC4, PAF1, PAK1IP1, PALLD, PALMD, PAM, PAPOLA, PARK7, PARP1, PARP14, PARVA, PATJ, PAX8, PBK, PCBD1, PCDH17, PCF11, PCLAF, PCM1, PCMT1, PCNA, PCOLCE, PDAP1, PDCD10, PDCD5, PDCD6, PDCL3, PDGFA, PDGFRB, PDHA1, PDIA3, PDIA4, PDIA6, PDK4, PDLIM1, PDLIM3, PDLIM5, PDPN, PDS5B, PEBP1, PECAM1, PELO, PERP, PFDN1, PFDN4, PFN1, PGK1, PGRMC1, PHACTR2, PHB1, PHB2, PHF11, PHF19, PHF20L1, PHIP, PHLDA1, PHLDA2, PHPT1, PICALM, PIM3, PIMREG, PKM, PKP4, PLAT, PLAU, PLAUR, PLEK, PLEKHA4, PLEKHO1, PLIN2, PLIN3, PLK2, PLOD2, PLP2, PLPP1, PLPP3, PLS3, PLVAP, PLXDC1, PLXDC2, PLXND1, PMAIP1, PMM2, PMP22, PNISR, PNKD, PNN, PNP, PNPLA8, PNRC1, PODXL, POLR2F, POLR2H, POLR2I, POLR2K, POMP, PON2, POSTN, PPA1, PPCS, PPDPF, PPFIBP1, PPIA, PPIB, PPIF, PPIL4, PPP1CB, PPP1R12A, PPP1R12B, PPP1R14A, PPP1R18, PPP4C, PPP4R2, PRC1, PRDX1, PRDX3, PRDX4, PRDX5, PRDX6, PRELID1, PRKAR1A, PRKCI, PRKDC, PRPF40A, PRPF6, PRR11, PRRC2C, PRRX1, PRSS23, PRXL2A, PSAP, PSAT1, PSENEN, PSMA1, PSMA2, PSMA4, PSMA6, PSMA7, PSMB2, PSMB4, PSMB5, PSMB6, PSMB7, PSMB8, PSMC1, PSMD11, PSMD14, PSMD2, PSMD4, PSMD9, PSME2, PSMG2, PTEN, PTGER4, PTGES3, PTMA, PTMS, PTN, PTP4A1, PTPN1, PTPN12, PTPRB, PTPRC, PTPRE, PTPRF, PTTG1, PTTG1IP, PUM3, PXDN, RAB11A, RAB11FIP1, RAB13, RAB2A, RAB31, RAB7A, RAC1, RACGAP1, RACK1, RAD21, RAD50, RAD51AP1, RAI14, RALB, RAN, RANBP1, RANBP2, RAP1B, RARRES1, RARRES2, RASGEF1B, RASSF4, RBBP6, RBBP7, RBIS, RBM17, RBM25, RBM39, RBM8A, RBMS1, RBP1, RBPJ, RBX1, RCN1, RCN3, RDX, RECQL, REL, RESF1, REST, REV3L, REXO2, RGCC, RGS1, RGS10, RGS16, RGS2, RGS3, RGS5, RHEB, RHEX, RHOA, RHOB, RHOBTB3, RHOC, RIF1, RILPL2, RIMKLB, RIOK3, RIPK2, RNASE1, RNASEH2B, RNASET2, RND1, RND3, RNF145, RNF168, RNF181, RNF19A, RNF213, RNF5, RNPC3, ROCK1, ROCK2, ROMO1, RPF2, RPGR, RPL10A, RPL11, RPL12, RPL14, RPL15, RPL18, RPL22, RPL22L1, RPL23, RPL23A, RPL24, RPL26, RPL28, RPL29, RPL3, RPL30, RPL31, RPL34, RPL35A, RPL36, RPL37, RPL37A, RPL38, RPL39, RPL4, RPL41, RPL5, RPL6, RPL7, RPL7A, RPL8, RPLP0, RPLP2, RPN1, RPS10, RPS12, RPS13, RPS14, RPS15, RPS15A, RPS16, RPS18, RPS19, RPS2, RPS20, RPS21, RPS25, RPS26, RPS27, RPS27A, RPS27L, RPS28, RPS29, RPS3, RPS3A, RPS4X, RPS5, RPS6, RPS7, RPS8, RPSA, RRBP1, RRM1, RRM2, RSL1D1, RSRC1, RSRC2, RSRP1, RSU1, RTN3, RTN4, RUVBL1, RWDD1, S100A10, S100A11, S100A13, S100A4, S100A6, SAFB, SAMSN1, SAP18, SAR1A, SAT1, SBDS, SCAND1, SCARB2, SCGB2A1, SCP2, SDAD1, SDC2, SDC4, SDCBP, SDF2L1, SDHB, SDHD, SEC14L1, SEC31A, SEC61B, SEC62, SEC63, SELENOH, SELENOK, SELENOM, SELENOP, SELENOS, SELENOW, SEPTIN10, SEPTIN11, SEPTIN7, SERBP1, SERF2, SERP1, SERPINB1, SERPINE1, SERPINF1, SERPING1, SERPINH1, SERTAD1, SET, SETD2, SETX, SF3B6, SFRP2, SGCB, SGK1, SGO1, SGO2, SH3BGRL, SH3BGRL3, SH3GLB1, SH3KBP1, SHANK3, SHCBP1, SIK1, SINHCAF, SKA2, SKIL, SKP1, SLAIN2, SLC20A1, SLC25A25, SLC25A36, SLC25A5, SLC2A3, SLC34A2, SLC38A1, SLC38A2, SLC39A6, SLC3A2, SLK, SLPI, SMARCA1, SMARCA5, SMARCC1, SMC1A, SMC2, SMC3, SMC4, SMCHD1, SMIM10L1, SMIM15, SMIM26, SMS, SNRNP27, SNRPC, SNRPD1, SNRPD2, SNRPD3, SNRPE, SNRPF, SNRPG, SNX2, SNX3, SNX6, SOCS3, SOD1, SOD2, SON, SOX17, SOX4, SP100, SP110, SPAG5, SPAG9, SPARC, SPARCL1, SPART, SPATS2L, SPCS1, SPCS2, SPDL1, SPECC1, SPEN, SPINT2, SPON1, SPP1, SPRY1, SPTBN1, SQSTM1, SREK1, SRGN, SRI, SRP14, SRP19, SRP9, SRRM2, SRRT, SRSF10, SRSF2, SRSF3, SRSF4, SRSF5, SRSF7, SSB, SSBP1, SSR2, SSR3, SSR4, SSRP1, STAB1, STAG2, STAT1, STAT3, STC1, STIL, STIP1, STK17A, STK17B, STMN1, STMP1, STOM, STOML2, STX12, SUB1, SUCLG1, SUDS3, SULF1, SUMO1, SUMO2, SUPT16H, SWAP70, SYAP1, SYNCRIP, SYNE2, SYNGR2, SYTL2, SZRD1, TACC1, TACC3, TACSTD2, TAF1D, TAF7, TAGLN, TAGLN2, TALDO1, TAOK3, TAP1, TARDBP, TBC1D15, TBL1XR1, TCEA1, TCEAL3, TCEAL8, TCEAL9, TCF12, TCF4, TCIM, TCIRG1, TDO2, TENT5A, TERF2IP, TES, TFAM, TFG, TFPI, TFPI2, TGFBI, TGFBR2, TGM2, THBD, THBS1, THBS2, THOC7, THY1, TIMM8B, TIMMDC1, TIMP1, TIMP2, TIMP3, TJP1, TK1, TLN1, TM4SF1, TM9SF3, TMA7, TMBIM6, TMED4, TMED9, TMEM106C, TMEM123, TMEM147, TMEM14B, TMEM14C, TMEM165, TMEM205, TMEM237, TMEM256, TMEM258, TMEM59, TMF1, TMPO, TMSB10, TMSB4X, TNC, TNFAIP2, TNFAIP3, TNFAIP6, TNFRSF12A, TNFRSF18, TNFRSF19, TNFSF10, TNFSF13B, TOB1, TOB2, TOMM20, TOMM5, TOMM6, TOP2A, TOPORS, TOR1AIP2, TOX4, TP53RK, TPD52, TPI1, TPM1, TPM2, TPM3, TPM4, TPPP3, TPR, TPRKB, TPT1, TPX2, TRA2B, TRAM1, TRIB1, TRIP6, TRIR, TRMT10C, TRMT112, TROAP, TSC22D1, TSC22D2, TSC22D3, TSPAN1, TSPAN3, TSPO, TSPYL2, TSTD1, TTC3, TTK, TUBA1A, TUBA1B, TUBA1C, TUBB, TUBB4B, TUBB6, TUFM, TXN, TXNIP, TXNL1, TYMP, TYMS, TYROBP, TYW3, UACA, UBAC2, UBB, UBC, UBE2A, UBE2C, UBE2D2, UBE2D3, UBE2H, UBE2T, UBL5, UFC1, UGCG, UPF3A, UPF3B, UPP1, UQCR10, UQCRB, UQCRFS1, UQCRH, UQCRQ, USP1, USP14, USP16, USP53, UTP23, UTRN, VAMP5, VAMP8, VAPA, VASP, VCAM1, VCAN, VCL, VCP, VDAC1, VDAC2, VDAC3, VIM, VKORC1, VMP1, VPS26A, VPS28, VPS29, VPS35, VWA1, VWF, WAC, WDR1, WDR43, WDR45B, WDR83OS, WFDC2, WSB1, WWTR1, XAF1, XBP1, XPO1, XRCC5, XRCC6, YBX1, YBX3, YIF1A, YTHDC1, YWHAE, YWHAG, YWHAH, YWHAQ, YWHAZ, ZBTB10, ZBTB20, ZBTB38, ZC3H13, ZC3HAV1, ZCRB1, ZEB1, ZEB2, ZFAND2A, ZFAND5, ZFP36, ZFP36L1, ZFP36L2, ZKSCAN1, ZMAT2, ZMYND8, ZNF207, ZNF217, ZNF24, ZNF281, ZNF331, ZNF33A, ZNF706, ZWILCH
Column: Table1.xlsx-Allmarkers-gene

Genes (6): ATOX1, CP, LOXL2, MT1F, MT2A, SOD1
Column: Table1.xlsx-Copper_markers-gene

Genes (963): ABHD11, ACAP2, ACTL6A, ADAMTS1, ADH5, ADK, ADM, AGR3, AGTRAP, AHCY, AHI1, AHNAK, AIF1L, AIG1, AKAP12, AKAP9, AKR1B1, ALDH2, AMD1, ANAPC11, ANAPC4, ANKRD26, ANKRD36C, ANKRD37, ANLN, ANP32A, ANP32B, ANP32E, ANXA1, ANXA4, ANXA5, ANXA7, AOC1, AP2S1, APBB1IP, APLP2, APOL1, ARL3, ARL4A, ARL6IP1, ARMC3, ARPC3, ARPC5, ASPH, ASPM, ASRGL1, ATAD2, ATF3, ATP11A, ATP5F1A, ATP5MC1, ATP5MG, ATP5PD, ATP6AP2, ATP6V0C, ATP6V0E1, ATP6V1D, ATXN2, ATXN7L3B, AURKA, B2M, BAZ1A, BAZ1B, BAZ2B, BBOF1, BCAT1, BEX3, BHLHE41, BIRC5, BOLA3, BPTF, BRD8, BSG, BST2, BTG2, BUB1B, BUB3, C12orf75, C19orf33, C1QBP, C21orf58, C5AR1, C6orf118, CADM1, CALM1, CALM2, CALM3, CALML4, CAPS, CAPSL, CAPZA2, CASP8AP2, CAST, CBR1, CBX1, CBX3, CBX5, CBY1, CCDC137, CCDC14, CCDC146, CCDC170, CCDC191, CCDC34, CCDC39, CCDC43, CCDC47, CCDC66, CCN1, CCN2, CCNB1, CCNL1, CCT2, CCT5, CCT6A, CCT8, CD24, CD46, CD47, CD59, CD74, CD81, CDC20, CDCA8, CDH1, CDK1, CDK12, CDK4, CDK5RAP2, CDK7, CDKN1A, CDKN2AIP, CDS1, CEBPB, CEBPD, CENPE, CENPF, CENPN, CENPU, CENPW, CEP126, CEP152, CEP290, CEP295, CEP44, CEP55, CEP57, CEP70, CEP83, CERT1, CETN2, CETN3, CFAP126, CFAP144, CFAP210, CFAP251, CFAP263, CFAP276, CFAP298, CFAP36, CFAP43, CFAP45, CFAP53, CFAP90, CFAP91, CFAP97, CFB, CFL1, CHCHD2, CHD1, CHD4, CIB1, CIMAP1B, CIMAP3, CITED2, CKAP2, CKAP5, CKB, CKS1B, CKS2, CLDN1, CLDN3, CLDN4, CLIC1, CLIP1, CLSPN, CLU, CMC2, CMSS1, CNDP2, CNIH4, CNTRL, COA3, COL4A1, COL4A2, COMMD4, COMT, COQ4, COX17, COX5A, COX7B, COX8A, COXFA4L3, CP, CPM, CRABP2, CRIP2, CRYAB, CRYZ, CSPP1, CSTB, CTNNA1, CTNNB1, CTSC, CUTA, CWC15, CWC25, CXCL1, CYB561, CYB5A, CYCS, CYSTM1, DBF4, DBI, DCDC2, DDT, DDX17, DDX39A, DDX46, DDX52, DEFB1, DEK, DEPDC1, DHRS7, DIAPH3, DKC1, DLGAP5, DLX5, DNAAF1, DNAAF11, DNAH7, DNAI4, DNAI7, DNAJA1, DNAJA4, DNAJB1, DNAJC10, DNAJC15, DNAJC7, DNAJC8, DNAJC9, DNAL1, DNAL4, DNALI1, DNMT1, DNTTIP2, DPCD, DPY30, DRC1, DRC9, DSC2, DSEL, DST, DSTN, DTYMK, DUSP1, DUSP2, DUT, DYNC2H1, DYNC2I1, DYNC2I2, DYNLL1, DYNLRB1, DYNLT1, DYNLT2B, EBNA1BP2, ECH1, ECHS1, ECT2, EEF1E1, EEF2, EFHC1, EFNA1, EFR3A, EGR1, EIF1, EIF2S2, EIF4A2, EIF4G3, EIF5A, EMC4, EMX2, ENAH, ENKUR, ENO1, ENSA, ENY2, EPCAM, EPS8, EPS8L2, ERBIN, ERH, ERP29, ERRFI1, ETHE1, ETS2, EVI5, EXOC1, EXOSC8, EZH2, EZR, F11R, FAIM, FAM107B, FAM111A, FAM227A, FAM81B, FANK1, FDPS, FHAD1, FKBP3, FLYWCH2, FNBP1, FNBP1L, FOLR1, FOS, FOXJ1, FRYL, FTH1, FTL, FXYD3, GABARAPL1, GALE, GALNT11, GAPDH, GCC2, GDF15, GGCT, GGH, GGNBP2, GLO1, GLRX, GLRX5, GLUL, GLYR1, GMNN, GNG11, GNS, GOLGB1, GOLIM4, GOLM1, GOLM2, GON7, GOSR1, GPN3, GPNMB, GPX1, GPX3, GPX4, GRB2, GRN, GSTM3, GSTP1, GTF2A2, GTF2B, GTF2F1, GTF2H5, H1-3, H1-4, H2AJ, H2AX, H2AZ1, H2AZ2, H2BC5, H4C3, HDAC2, HELLS, HES1, HILPDA, HINT1, HLA-A, HLA-DRA, HLA-E, HLTF, HMG20B, HMGA1, HMGB1, HMGB2, HMGB3, HMGCR, HMGN1, HMGN2, HMGN3, HMGN5, HMMR, HNMT, HNRNPA1, HNRNPA2B1, HNRNPA3, HNRNPAB, HNRNPC, HNRNPD, HNRNPDL, HNRNPF, HNRNPM, HNRNPR, HOOK1, HP1BP3, HPRT1, HSBP1, HSP90AA1, HSP90AB1, HSPA1A, HSPA1B, HSPA2, HSPA4, HSPA8, HSPB1, HSPB8, HSPD1, HSPE1, HSPH1, HYDIN, ID2, IDH2, IER2, IER3IP1, IFI16, IFI27, IFI30, IFI6, IFITM1, IFITM3, IFT22, IFT25, IFT38, IFT43, IFT54, IFT57, IFT74, IFT81, IGFBP7, IK, ILF2, IMMT, IRF1, IRF2BP2, ITGA6, ITGB1, ITM2B, JAK1, JMJD1C, JMJD6, JMY, JPT1, JUN, JUND, KGD4, KIAA0232, KIF11, KIF13B, KIF14, KIF20B, KIF21A, KIF22, KIF23, KIF27, KIF2A, KIF2C, KIF3A, KIF4A, KIF9, KIFAP3, KLF4, KLF6, KLK7, KMT2E, KNL1, KPNA2, KPNB1, KRCC1, KRT19, KRT8, LAMB1, LAMC1, LAMTOR5, LAPTM4A, LAPTM4B, LBR, LCN2, LDHA, LDHB, LEFTY1, LEO1, LGALS1, LGALS3, LGMN, LIMA1, LIMCH1, LITAF, LLGL2, LMAN2, LMNB1, LRG1, LRRC59, LRRIQ1, LSM3, LSM4, LSM5, LSM6, LSM7, LYAR, LYPD1, MACROH2A1, MAD2L1, MAFF, MAGOHB, MAL2, MAP3K13, MAP3K8, MAP9, MAPK1IP1L, MCL1, MCM3, MCM4, MCM7, MCUR1, MDH1, MDK, MDM2, MED25, MET, METAP2, MGLL, MGST3, MIA2, MICOS10, MID1IP1, MIS18A, MIS18BP1, MKI67, MLF1, MNAT1, MNS1, MOK, MORF4L1, MORN2, MPC1, MPC2, MRPL13, MRPL51, MRPS15, MSL3, MT1E, MT1F, MT1X, MT2A, MTCH1, MUC1, MYDGF, MYH9, MYOF, MZT2A, MZT2B, NAE1, NAP1L4, NASP, NBN, NCAPG, NCOA7, NDUFB6, NDUFB7, NDUFS6, NDUFV3, NEDD8, NEK11, NFE2L1, NFKBIA, NFKBIZ, NHP2, NICOL1, NME1, NME5, NMU, NOL7, NOP10, NPHP1, NPM1, NQO1, NR2F2, NR4A1, NSD2, NUCB2, NUCKS1, NUCLEOLIN, NUDT5, NUF2, NUFIP2, NUSAP1, NUTF2, OAZ1, ODF2L, ORC6, OSBPL11, OSTC, P4HA1, P4HB, PA2G4, PAICS, PAIP2, PAPOLA, PARP1, PBK, PCCA, PCCB, PCLAF, PCM1, PCMT1, PCNA, PDCD5, PDCL3, PDIA3, PDIA6, PDK4, PDZK1IP1, PEBP1, PERP, PFN1, PHACTR2, PHYH, PIERCE1, PLGRKT, PLIN2, PLK2, PLPP5, PLS3, PLXNB2, PMAIP1, PNISR, PNP, POLE3, POLR2F, POLR2J, POLR2K, POR, PPDPF, PPIA, PPIB, PPIC, PPID, PPIL4, PPIL6, PPM1G, PPP1R15A, PPP1R3B, PPP4R3B, PRC1, PRDX1, PRDX3, PRDX4, PRDX5, PRKDC, PRR13, PRXL2A, PSAT1, PSENEN, PSIP1, PSMA1, PSMA2, PSMA3, PSMA4, PSMA5, PSMA6, PSMB1, PSMB2, PSMB3, PSMB5, PSMC3, PSMD1, PSMD14, PSMD2, PSMD7, PSME1, PSME2, PTBP1, PTER, PTHLH, PTMA, PTP4A1, PTPMT1, PTTG1, PTTG1IP, RAB11FIP1, RAB9A, RAD21, RAD51AP1, RAI14, RAN, RANBP1, RASD1, RBBP7, RBM17, RBM39, RBM47, RBM8A, RBMX, RBP1, RBX1, RDH10, RDX, REV3L, RFC3, RFC4, RHEB, RIF1, RIMKLB, RNASEH2C, RNASET2, RND3, RNF168, RNF19A, RNF8, RNPC3, RPA3, RPF1, RPGR, RPL10, RPL10A, RPL13A, RPL19, RPL27, RPL3, RPL35, RPL35A, RPL36AL, RPL37A, RPL7A, RPLP0, RPP38, RPS15, RPS15A, RPS21, RPS25, RPS26, RPS27L, RPSA, RRAD, RRM1, RRM2, RSL24D1, RSPH1, RSRC1, RSU1, RUVBL1, RXFP1, S100A10, S100A11, S100A13, S100A4, S100A6, SAFB, SARAF, SAT1, SCCPDH, SCGB2A1, SCIN, SCPEP1, SDHA, SDHD, SECISBP2L, SELENOW, SEPTIN11, SERBP1, SERP1, SERPING1, SET, SF3B5, SFN, SFPQ, SGK1, SGO1, SGO2, SIK1, SIVA1, SKA2, SLC25A29, SLC25A3, SLC25A39, SLC25A4, SLC25A5, SLC35A3, SLC7A2, SLPI, SMARCE1, SMC1A, SMC2, SMC3, SMC4, SMC6, SMCHD1, SMIM15, SMS, SNAPC1, SNRPB, SNRPC, SNRPD1, SNRPD2, SNRPD3, SNRPE, SNRPF, SNRPG, SNW1, SNX2, SNX5, SNX9, SOCS4, SOD1, SOD2, SPA17, SPAG1, SPAG16, SPAG17, SPATA17, SPATS2L, SPDL1, SPEF2, SPEN, SPON1, SPP1, SPTBN1, SPTLC2, SQSTM1, SREK1, SRI, SRP9, SRRM2, SSR3, SSRP1, ST13, STAG2, STK33, STMN1, STRBP, STXBP6, SUCLG2, SUPT16H, SUZ12, SYAP1, SYNE2, TACC3, TACSTD2, TAF1B, TAGLN2, TALDO1, TAOK3, TAX1BP1, TBCA, TCEAL4, TCEAL9, TCF25, TCOF1, TENT5A, TES, TFAM, TFG, TFPI2, THOC7, TIMM10, TIMM8B, TIMP1, TK1, TKT, TLE1, TM4SF1, TMCO1, TMEM101, TMEM160, TMEM256, TMEM87A, TMPO, TMSB4X, TNFAIP2, TNFSF10, TOB1, TOB2, TOMM5, TOP2A, TOPBP1, TPD52L1, TPI1, TPM3, TPPP3, TPR, TPRKB, TPX2, TSPAN1, TSPAN12, TTK, TUBA1A, TUBA1B, TUBA1C, TUBB, TUBB4B, TUBGCP2, TUSC3, TUT4, TXNIP, TYMS, U2AF1, UACA, UBALD2, UBB, UBC, UBE2C, UBE2D2, UBE2D3, UBE2K, UBE2L3, UBE2T, UCHL5, UFC1, UGDH, UPF3A, UQCR10, UQCRH, UQCRQ, USP1, USP14, USP53, USP8, UTRN, VASP, VBP1, VCAN, VDAC1, VEGFA, VPS13C, VPS26A, VPS29, VPS35, VRK1, WARS1, WDR45B, WFDC2, WSB1, XPC, XRCC5, YBX1, YBX3, YME1L1, YWHAE, YWHAH, ZBBX, ZBTB43, ZFAND2A, ZFAND5, ZFAND6, ZFP36, ZFP36L1, ZNF33A, ZNF518A, ZRANB2, ZWINT
Column: Table2.xlsx-Allmarkers-gene

Paper: PMC11588705 (part 1 of 2)
